Gene lists read by software from the paper's tables and supplementary files (Rummagene). Names were converted to human gene symbols, whatever the organism studied; row order is not kept.

Genes (22): FANCD2, PML, NOX1, TP63, HNF4A, SLC40A1, MUC1, WIPI2, ALOX12B, CBS, EGFR, ACO1, ELAVL1, SOCS1, RGS4, ATG7, SLC2A6, ALOX15B, TFR2, PROM2, TF, SLC1A4
Column: 41598_2022_Article_9080.nxml--Genes
Caption: Via the GEO database, we acquired RNA-seq data of 2**1**  Ferroptosis-related DEGs in OSNOX1TFR2ALOX15BACO1WIPI2EGFRSOCS1MUC1FANCD2PMLTP63PROM2SLC2A6HNF4ATFELAVL1ATG7ALOX12BSLC1A4RGS4SLC40A1CBS

Paper: PMC8943205
